Source: Rummagene, which extracts columns of genes from supplementary tables. Genes are given as human symbols even where the study used another organism, and not in the table's order.

Genes (23): AKT1, APC, AXIN1, BRAF, CDKN2A, CTNNB1, DNMT3A, EGFR, EIF1AX, GNAS, HRAS, IDH1, KRAS, NDUFA13, NRAS, PIK3CA, PTEN, RET, SMAD4, TERT, TP53, TSHR, VHL
Column: fonc-10-591846.nxml--Gene
Caption: to mark FNA samples as high- or low-risk. This 23-gene panel is summarized in **Table 1**  High risk genes on NGS used as a reference standardAKT1APCAXIN1BRAFCDKN2ACTNNB1DNMT3AEGFREIF1AXGNASHRASIDH1KRASNDUFA13NRASPIK3CAPTENRETSMAD4TERTTP53TSHRVHL

Paper: PMC7689011
